Paper: PMC12847598
Gene lists read by software from the paper's tables and supplementary files (Rummagene). Names were converted to human gene symbols, whatever the organism studied; row order is not kept.

Column: 262_2025_4254_MOESM1_ESM.pdf-0-Unnamed_0
Genes (6): CD38 CD8A MSR1 CD274 FOXP3 CD4
